Paper: PMC9072607 (part 7 of 7)
Source: Rummagene, which extracts columns of genes from supplementary tables. Genes are given as human symbols even where the study used another organism, and not in the table's order.

Column: 13619_2022_118_MOESM6_ESM.xlsx-CA7_cell_in_pig-Fig_S3B-Unnamed_0
Genes (445): AAK1, ABCC10, ABR, ACAP1, ACKR4, ACSS3, ADGRD1, ADGRG6, ADGRG7, ADM, AFF1, AFTPH, AGMAT, AK1, AKAP7, AKIRIN2, AKR1E2, ALMS1, AMPD3, ANGEL2, ANKRD17, ANKRD22, ANKRD28, ANKS1B, ANO6, AP1S3, AP3M1, APOBEC3H, APOOL, APPL2, ARHGAP10, ARHGEF18, ARHGEF2, ARIH2, ARL15, ARL4D, ARRDC2, ASGR2, ATF4, ATF7, ATF7IP, ATOSA, ATOSB, ATP2A3, ATP2C1, ATP7B, ATXN2, BAIAP2, BCAT2, BCL6, BRAF, BRD7, BTAF1, BTF3L4, BTRC, C1QB, C1QC, C5, CASP6, CBX8, CCDC180, CCDC61, CCNYL1, CD38, CDADC1, CDK2AP1, CDNF, CDR2L, CEACAM18, CENPE, CHST4, CIDEA, CLCN1, CLIC5, CMPK2, COX6A2, CPSF4, CPT1B, CROCC, CST6, CTDSPL2, CTPS2, CUL2, CXXC1, DAB2, DAGLA, DCUN1D5, DDX11, DDX3Y, DDX59, DEGS2, DEPDC1B, DHRS1, DHRS9, DHX32, DNMT1, DOCK2, DOK1, DSE, DTX3, DTYMK, DYNC1LI2, DYRK1B, DYRK3, EFHC2, EIF2AK2, EIF2AK3, EML5, ENAH, ENPP3, ENPP4, ENTPD3, EPC1, EPS15, ETNK1, ETNK2, ETV3, FABP3, FAM151B, FARP1, FBRSL1, FBXL2, FBXO42, FHDC1, FHIP1A, FHL3, FIZ1, FLRT3, FMO4, FNBP4, FNDC7, FOXA1, FOXO3, FSD1L, FSTL3, FTSJ1, G6PD, GAB1, GADD45G, GATAD2A, GBE1, GBF1, GCC2, GDF9, GNA11, GNA15, GNAZ, GOLGA1, GPR82, GPT, GRPEL2, GRWD1, GSDMC, GTPBP2, HAGHL, HAPLN4, HECTD4, HERC3, HEXIM2, HIVEP1, HK1, HK3, HNF4G, HNRNPH3, HOXA5, HRAS, HRH2, ID4, IFI44, IFIT3, IL27RA, IP6K1, ISG15, ISG20, ISX, ITCH, ITGA10, ITGB2, ITPR1, JDP2, KBTBD2, KCNS3, KCTD2, KDM4B, KDSR, KLC2, KLF4, KLHL13, KLHL2, KLHL9, KMT2A, KRT4, LAMC2, LCP1, LDB1, LDLR, LMNA, LPIN1, LPL, LRCH3, LRRC45, LRRCC1, MAGOHB, MAL2, MAP2, MAP3K1, MAP3K14, MAPK9, MAPT, MDN1, MEGF8, METTL21A, METTL25, MGAT4A, MMP11, MPV17L2, MSMO1, MST1R, MTCP1, MTFR1, MTSS1, MYCBP2, MYO10, MYO18A, MYO1G, NAA30, NCCRP1, NCOA2, NEK6, NFAT5, NFKBIZ, NOTCH3, NPC1L1, NSDHL, NT5C2, NT5DC1, NUAK1, NUBPL, NXT2, OAS1, OGFRL1, OLR1, ORAI1, OTULIN, OVOL1, P2RY14, PARP14, PARP6, PBX3, PCOLCE, PDE3A, PDE5A, PDGFB, PDGFC, PFKP, PGLYRP2, PHF12, PHGDH, PI4K2B, PIGK, PIK3R6, PIP5K1C, PITPNB, PKD2, PKMYT1, PKP1, PLA2G7, PLAU, PLCL2, POLA2, POLR3B, PPAN-P2RY11, PPBP, PPFIA1, PPFIA3, PPM1H, PPOX, PPP1R18, PPP2R2A, PPP6R2, PRAM1, PRKCE, PRKD3, PRKG2, PROS1, PRR5L, PRSS23, PRSS55, PTPN1, PTPRC, PUS3, PYGL, PYGM, QSOX2, RAB11FIP3, RABGAP1L, RAC3, RANBP2, RASEF, RASGEF1B, RASGRP1, RAVER2, RBFOX2, RCAN2, RCBTB1, REC8, RECQL, RETNLB, REXO1, RFC2, RFNG, RGS1, RHBG, RHOF, RING1, RIPK1, RNF138, RNF169, RORC, RPA2, RTN4IP1, RXRA, SATB2, SCGB1A1, SCGB3A1, SDE2, SEMA3D, SEMA3G, SERINC1, SERTAD3, SETX, SH3GL2, SHCBP1, SHISA4, SIGLEC10, SIRAL1, SKIC2, SKIL, SLAMF7, SLC10A3, SLC16A10, SLC25A36, SLC38A2, SLC38A6, SLC45A3, SLC45A4, SLC4A4, SLC5A10, SLC6A20, SLC6A3, SLC9C1, SMC6, SMG7, SMOC2, SORCS2, SP100, SPRED2, SPTLC2, SRC, SRPK2, ST3GAL1, ST3GAL6, ST6GAL1, ST6GALNAC4, STAT2, STK40, STXBP5L, STYK1, SYNE3, SYNGR1, TAF6L, TAGAP, TAS1R3, TASP1, TBC1D1, TBC1D4, TBC1D9B, TCEANC, TEAD1, TERF2, TGDS, TGFA, TIMD4, TIMP1, TIMP2, TIPARP, TLK1, TLR7, TMEM131, TMEM38B, TRABD2B, TRAF3IP3, TRAM2, TRAP1, TRAPPC10, TREML2, TRIB3, TRIM3, TRIM32, TRIM40, TRPC1, TTC23L, TTYH2, U2AF1L4, UAP1, UBA3, UBN1, UBXN8, ULK2, UPF1, UPK3A, UPP1, USP11, USP24, UTRN, VARS2, VEGFB, VIPR1, VLDLR, WDR37, WDR62, WNK1, XPNPEP2, XPO4, ZBTB33, ZBTB41, ZBTB44, ZC2HC1A, ZDHHC18, ZDHHC23, ZFP2, ZFP28, ZFP30, ZFP64, ZFP90, ZFY, ZHX2, ZMYM1, ZNF280C, ZNF444, ZNF512B, ZNF654, ZNF777, ZNFX1, ZNRF1

Column: 13619_2022_118_MOESM6_ESM.xlsx-CA7_cell_in_pig-Fig_S3B-gene
Genes (645): AAK1, ABCB6, ABCC10, ABCC4, ABHD17A, ABR, ACAP1, ACKR4, ACSS3, ADGB, ADGRD1, ADGRG6, ADGRG7, ADM, AFF1, AFTPH, AGMAT, AGRN, AHR, AIF1, AK1, AKAP7, AKAP9, AKIRIN2, AKR1E2, ALCAM, ALMS1, AMPD2, AMPD3, ANGEL2, ANKRD13A, ANKRD17, ANKRD22, ANKRD28, ANKRD62, ANKS1A, ANKS1B, ANO6, AP1S3, AP3M1, APOBEC3H, APOOL, APPL2, ARF3, ARHGAP10, ARHGEF16, ARHGEF18, ARHGEF2, ARIH1, ARIH2, ARL15, ARL4D, ARRDC2, ASAP1, ASGR2, ATF4, ATF7, ATF7IP, ATOSA, ATOSB, ATP2A3, ATP2C1, ATP7A, ATP7B, ATXN2, BAIAP2, BAIAP2L2, BCAT2, BCL2L2-PABPN1, BCL6, BNIP3L, BRAF, BRD7, BTAF1, BTF3L4, BTRC, C15orf62, C1QB, C1QC, C3, C5, CABP1, CACNA2D1, CAMTA2, CASP3, CASP6, CBX8, CCDC180, CCDC61, CCDC9, CCNYL1, CD200, CD38, CDADC1, CDC42BPA, CDC50A, CDC5L, CDHR2, CDK2AP1, CDNF, CDR2L, CEACAM18, CEACAM19, CEBPB, CENPE, CFD, CHST4, CIDEA, CLCA4, CLCN1, CLIC5, CMPK2, COX6A2, CPEB2, CPM, CPNE8, CPSF4, CPSF6, CPT1B, CREBBP, CRK, CROCC, CST6, CTDSPL2, CTPS2, CTRC, CUL2, CXXC1, DAAM1, DAB2, DAGLA, DCUN1D5, DDX11, DDX39B, DDX3Y, DDX59, DDX60, DEGS2, DENND2C, DEPDC1B, DERL3, DHRS1, DHRS9, DHX32, DHX9, DNMT1, DOCK2, DOK1, DSE, DTX3, DTYMK, DUSP4, DUSP5, DVL1, DYNC1H1, DYNC1LI2, DYRK1B, DYRK3, EFHC2, EIF2AK2, EIF2AK3, EIF4H, EML5, EMP1, ENAH, ENPP3, ENPP4, ENTPD3, EPC1, EPS15, EPS8L2, ERBB3, ETNK1, ETNK2, ETV3, FABP3, FAM131C, FAM135A, FAM151B, FAR1, FARP1, FBRSL1, FBXL2, FBXO34, FBXO39, FBXO42, FGD3, FGFBP1, FHDC1, FHIP1A, FHL3, FILIP1L, FIZ1, FLRT3, FMO4, FNBP4, FNDC7, FOXA1, FOXO3, FOXS1, FRRS1, FSD1L, FSTL3, FTSJ1, G6PD, GAB1, GADD45G, GATAD2A, GBE1, GBF1, GBP6, GCC2, GDF9, GHSR, GLIPR2, GMPR, GNA11, GNA15, GNAI3, GNAZ, GOLGA1, GPR82, GPT, GRPEL2, GRTP1, GRWD1, GSDMC, GSK3B, GTPBP2, GXYLT1, HAGHL, HAPLN4, HBS1L, HECTD4, HEPACAM2, HERC3, HERC6, HEXIM2, HIVEP1, HK1, HK3, HNF4G, HNRNPH3, HOXA5, HRAS, HRH2, HSPA1B, HYAL1, HYCC1, ID4, IER5, IFI27L2, IFI44, IFI44L, IFIT3, IFITM1, IL27RA, ILK, INSIG1, IP6K1, IPO4, IRF2BP2, IRF3, IRF7, ISG15, ISG20, ISX, ITCH, ITGA10, ITGB2, ITPR1, JAG1, JAK1, JARID2, JDP2, JMJD1C, KAT6B, KBTBD2, KCNAB3, KCNS3, KCTD2, KDM4B, KDSR, KIF2A, KLC2, KLF4, KLHL13, KLHL15, KLHL2, KLHL9, KMT2A, KRT16, KRT4, LAMC2, LANCL2, LCP1, LDB1, LDLR, LGALS2, LIMS3, LMNA, LPIN1, LPL, LRBA, LRCH3, LRRC45, LRRCC1, LTA4H, MAD2L2, MAGOHB, MAGT1, MAL2, MAP1LC3A, MAP2, MAP3K1, MAP3K14, MAP4K3, MAPK9, MAPT, MASP1, MATK, MCEE, MCOLN2, MDN1, MEGF8, MEP1B, MEPCE, METTL21A, METTL25, MFN1, MGAT4A, MGAT5, MGST1, MIMS2, MMP11, MPV17L2, MROH1, MRPS17, MSMB, MSMO1, MST1R, MTCP1, MTFR1, MTSS1, MX1, MYCBP2, MYO10, MYO18A, MYO1G, MYO5A, MYO5B, MYO7B, NAA15, NAA30, NAALADL1, NCALD, NCCRP1, NCOA2, NDUFAF2, NEK6, NET1, NFAT5, NFKBIZ, NOP58, NOTCH3, NPC1L1, NR1I2, NR5A2, NSDHL, NT5C2, NT5DC1, NTN4, NUAK1, NUBPL, NXT2, OAS1, OAS2, OASL, OGDH, OGFRL1, OLR1, ORAI1, ORMDL3, OTULIN, OVOL1, OXCT1, OXSR1, P2RY14, PARP14, PARP6, PBX3, PCOLCE, PDE3A, PDE5A, PDGFB, PDGFC, PFKP, PGLYRP2, PHF12, PHGDH, PHLDA2, PI4K2B, PIGK, PIK3R6, PIP5K1C, PITPNB, PKD2, PKMYT1, PKP1, PLA2G7, PLAU, PLCL2, PLD1, PODN, POLA2, POLR3B, PPAN-P2RY11, PPBP, PPFIA1, PPFIA3, PPM1H, PPOX, PPP1R18, PPP2R2A, PPP2R5A, PPP6R2, PRAM1, PRKACB, PRKCE, PRKCZ, PRKD3, PRKG2, PROS1, PRR5L, PRSS23, PRSS55, PTPN1, PTPN18, PTPRC, PTPRH, PUS3, PYGL, PYGM, QRICH1, QSOX2, RAB11FIP3, RABGAP1L, RAC2, RAC3, RANBP2, RASEF, RASGEF1B, RASGRP1, RAVER2, RBFOX2, RBM14, RCAN2, RCBTB1, RDH11, REC8, RECQL, REG4, RERE, RETNLB, REXO1, RFC2, RFNG, RFXANK, RGS1, RGS7, RHBG, RHOF, RING1, RIPK1, RNF121, RNF138, RNF150, RNF169, RNF19A, RORC, RPA2, RPS6KB1, RRAGC, RTN4IP1, RXRA, SACK1E, SATB2, SCGB1A1, SCGB3A1, SDC3, SDE2, SEC24A, SEMA3D, SEMA3G, SERHL2, SERINC1, SERTAD3, SETD2, SETX, SH3BGRL2, SH3GL2, SHCBP1, SHISA4, SIGLEC10, SIPA1L1, SIRAL1, SIRPG, SKIC2, SKIL, SLAMF7, SLC10A3, SLC16A10, SLC22A23, SLC25A36, SLC38A2, SLC38A6, SLC45A3, SLC45A4, SLC46A3, SLC4A4, SLC5A10, SLC5A8, SLC6A20, SLC6A3, SLC75A1, SLC9C1, SMC6, SMG7, SMOC2, SORCS2, SORD, SP100, SP110, SP3, SPRED2, SPTBN1, SPTLC1, SPTLC2, SRC, SRPK2, ST3GAL1, ST3GAL6, ST6GAL1, ST6GALNAC4, STAT2, STK17B, STK40, STOM, STXBP5L, STYK1, SYNE3, SYNGR1, TAF6L, TAGAP, TAOK2, TAS1R3, TASP1, TBC1D1, TBC1D4, TBC1D9B, TCEANC, TEAD1, TERF2, TGDS, TGFA, TIMD4, TIMP1, TIMP2, TIPARP, TLDC2, TLK1, TLR3, TLR7, TMED7-TICAM2, TMEM131, TMEM38B, TNFAIP3, TNPO1, TRABD2B, TRAF3IP3, TRAM2, TRAP1, TRAPPC10, TREML2, TREX1, TRIB3, TRIM3, TRIM32, TRIM40, TRPC1, TRPM7, TTC23L, TTYH2, TUFT1, TXNRD1, U2AF1L4, UAP1, UBA3, UBALD2, UBE2L6, UBN1, UBXN8, ULK2, UNC13D, UPF1, UPK3A, UPP1, USP11, USP2, USP24, USP6NL, UTRN, VARS2, VEGFB, VIPR1, VLDLR, WDR37, WDR62, WNK1, XPNPEP2, XPO4, XTBD1, YPEL3, ZBTB22, ZBTB33, ZBTB41, ZBTB44, ZC2HC1A, ZDHHC18, ZDHHC23, ZFP2, ZFP28, ZFP30, ZFP64, ZFP90, ZFY, ZHX2, ZMYM1, ZNF280C, ZNF444, ZNF512B, ZNF654, ZNF777, ZNFX1, ZNRF1

Column: 13619_2022_118_MOESM9_ESM.xlsx-1-many-human
Caption: the human genes as the reference. We download homologous gene lists from Ensemble BioMart (https://asia.ensembl.org/biomart/martview/efb2456d7ea6a4d37b6a2a**9**)  Additional file 9: Table S9. Shows orthologous gene lists in mouse, rat, pig, macaque and human
Genes (657): A1BG, AADACL2, AADACL4, ABCC4, ABI3, ABL1, ACAA1, ACAD10, ACADSB, ACBD5, ACTG1, ACTL9, ADAM20, ADAM21, ADAMTS18, ADCK2, ADNP2, AGTR1, AHCY, AHI1, AK2, AK9, AKAP13, AKT1, ALDH1A1, ALDOA, ALK, ALKBH6, ALYREF, AMPH, ANKRD62, ANLN, ANP32E, AOC1, AP4B1, AP5Z1, APOC2, ARFIP1, ARHGEF38, ARID4B, ARK2N, ARMCX1, ASB2, ASNSD1, ASPN, ATF7, ATG4A, ATN1, ATP10A, ATP13A3, ATP1B3, ATP6V0C, ATP6V0E1, ATP8A1, ATXN1L, AURKA, AVPR1B, B4GAT1, BACE2, BAG5, BCL2A1, BCL2L2-PABPN1, BCOR, BHMT, BIRC7, BOLL, BPIFA1, BRCC3, BTF3L4, C1GALT1, C1GALT1C1, C8orf76, CACNA1A, CACNA1C, CALCB, CALCOCO1, CALML5, CAPZA1, CASP6, CCL19, CCL21, CCL27, CCL8, CCNT1, CCR1, CD151, CD177, CD226, CD248, CD300C, CD300LF, CD36, CD46, CD55, CD59, CD6, CD99L2, CDC34, CDC5L, CDK20, CDK2AP1, CELF2, CEP57, CEP85, CES1, CETN3, CFAP58, CHCHD10, CHIA, CHID1, CHMP4B, CHTOP, CKS1B, CKS2, CLCA4, CLCN2, CLCNKB, CLEC4D, CLEC4E, CLIC1, CLIP2, CLIP3, CLN5, CMA1, CMTM2, CNGA2, COL15A1, COL23A1, COX6B1, COX7A1, CRACR2B, CRIP2, CRISP3, CRLF2, CSF2RB, CSGALNACT1, CST3, CST9L, CSTA, CTAG1B, CTNND1, CTSG, CWC22, CXXC5, CYP27B1, CYP2J2, CYP4X1, DBF4, DCAF12L2, DCSTAMP, DDX19A, DDX21, DDX3X, DEFB116, DEGS1, DERL3, DGAT2, DHDH, DHRS7, DHTKD1, DIXDC1, DMRTC2, DMTF1, DNAH2, DNAH3, DNAH7, DNAH8, DNAJA1, DNHD1, DNMT3B, DPM1, DPPA5, DPYSL5, DQX1, DSG1, DSTN, DUSP11, DUSP14, DYNLL1, DYNLT1, DYNLT2, DZIP1, ECHS1, EGF, EGLN1, EIF1AY, EIF4G1, EIF5B, ELMOD2, ELOVL6, ENO2, ENTPD1, ENTPD4, ERBB2, EWSR1, FABP3, FABP5, FABP9, FAM114A1, FAM131A, FAM162A, FAM181A, FARSB, FIBCD1, FKBP14, FOXN4, FUNDC2, FZD8, G6PD, GABPB1, GAPDH, GAS2L2, GATA1, GBP6, GDPD1, GGA2, GK, GLIPR1L1, GLO1, GOLGA3, GORASP2, GPC2, GPD1L, GPR39, GPR6, GPR68, GRIN3A, GRTP1, GSDMC, GSTM3, GSTO2, GTF2IRD1, HACL1, HAVCR1, HDAC6, HELLS, HIC1, HIGD2A, HINT1, HLA-DMB, HMGB2, HMGB4, HNRNPA2B1, HNRNPAB, HNRNPL, HNRNPM, HOXA10, HOXA3, HOXA7, HOXA9, HOXD4, HPRT1, HSD17B6, HSPA14, HSPA1B, HSPA8, HTR7, IFIT3, IFITM1, IGLON5, IKZF5, IL11RA, IL13RA1, IL1B, IL2RG, INPP5B, INS, INSIG1, ISCA1, ISOC2, ITGAM, ITPKB, ITPR2, JPH2, JTB, KALRN, KATNAL1, KBTBD7, KCNIP2, KCNK6, KCTD14, KCTD18, KDM4D, KHDC3L, KIFC1, KLF17, KLRB1, KLRG1, KNG1, KRT16, KRT33A, KRTAP16-1, LAGE3, LARP4, LATS2, LCMT1, LCT, LGALSL, LIG1, LMO4, LMOD2, LNPEP, LPGAT1, LRCH4, LRRC23, LRRC40, LRRC8A, LYPD4, MAGEA10, MAGEB5, MAGEE1, MAL2, MAN1B1, MAN2B2, MAP2K3, MAP3K1, MAP3K15, MAP3K7, MAPK7, MAPRE2, MARCKSL1, MARS2, MBOAT7, MEPCE, MFAP4, MFN2, MICB, MIEF1, MMP11, MMP28, MMP3, MORC2, MOV10L1, MPDU1, MRPS11, MRPS17, MTCH2, MTERF1, MTF1, MX1, MYADM, MYEF2, MYH9, NAA50, NAT8, NCOR1, NFE2L3, NGDN, NHP2, NIN, NKRF, NLRP4, NPY, NR1D2, NRIP2, NUCB2, NUDC, NUDT11, NUDT16, NXF3, OAS1, OAT, OC90, OMD, OOEP, OR10A6, OR10G2, OR13C3, OR13F1, OR13J1, OR14I1, OR14J1, OR1A1, OR1F1, OR1J1, OR1J4, OR2A2, OR2AG1, OR2D2, OR2H2, OR2T1, OR2W1, OR2W3, OR2Y1, OR3A1, OR4A47, OR4D10, OR4D11, OR4D2, OR4D6, OR4F15, OR4F6, OR4K15, OR4K5, OR4S2, OR4X2, OR51F1, OR51V1, OR52A5, OR52M1, OR52N2, OR5AN1, OR5AP2, OR5B12, OR5B2, OR5D14, OR5V1, OR6C1, OR6C74, OR6Y1, OR7A10, OR7C2, OR7D4, OR7E24, OR8A1, OR8D1, OR8G5, OR8I2, OR9A4, OR9G1, OR9G4, OR9I1, ORM1, OTOR, OTX2, PABIR2, PABPC4, PAIP2, PAK2, PCDHB4, PCGF1, PCGF6, PCSK1, PCTP, PDHA1, PDXDC1, PDZD2, PER3, PEX5, PFKFB2, PGLYRP3, PHF6, PHLDA2, PHOSPHO1, PHYHIP, PHYKPL, PIDD1, PIK3CA, PIK3CB, PIN1, PITX3, PLAC1, PLAT, PLCXD1, PLP2, PM20D1, PNPLA2, POLE4, POLR2I, PPDPF, PPIA, PPIE, PPP2CA, PRDX1, PRDX6, PRELID3B, PRG3, PRICKLE4, PRKCE, PRLR, PRMT1, PRMT6, PRRG3, PRSS2, PRUNE2, PSMB3, PSMB5, PSMB6, PSME1, PSME2, PTGIS, PTP4A1, QRFPR, RAB12, RAB7A, RAD54L2, RAET1E, RASL10B, RBM12B, RBM39, RBPJ, RBX1, REG1B, RETNLB, RHBG, RHEB, RHOG, RMDN3, RMND5B, RNASE1, RNASE6, RNASET2, RNF138, RNF167, RNF168, RNF7, ROBO4, RPL26, RPL35, RPL8, RPLP2, RPS27A, RPS3, RRAGB, RRAS2, RRM2, RSL1D1, RSPH4A, RTKN, RUFY2, RUVBL1, S100A3, SBK1, SCD, SCGB2A1, SDF2, SEC13, SELE, SENP5, SERPINA3, SERPINB1, SERPINB12, SERPINB6, SERPINB9, SETD3, SFT2D1, SH2D4A, SHANK2, SHROOM2, SIAH1, SIRPG, SLC12A6, SLC22A13, SLC25A19, SLC25A22, SLC29A2, SLC5A4, SLC6A20, SLCO1A2, SLCO6A1, SLFN13, SLPI, SMARCA5, SMARCE1, SNRPB2, SNRPG, SNX1, SNX5, SP100, SP110, SPAG4, SPAM1, SPATC1L, SPINK14, SPINK2, SPINK5, SPINK6, SPINK9, SPOP, SPSB2, SRCAP, SRP54, SRY, STAB2, STX7, STYX, SULT1C2, SULT1C3, SYCP3, TACC1, TAF15, TAGAP, TAGLN2, TAGLN3, TAS2R10, TBC1D12, TBC1D14, TCAF2, TCF20, TCTN3, TEDDM1, TES, TGFBR1, TGIF2, TIMM10B, TIMM17B, TIMM8A, TLK1, TMED2, TMEM184A, TMEM45A, TMPO, TMT1A, TNF, TNFSF11, TOX4, TPD52L3, TRIM43, TSC22D4, TSPAN4, TSPAN7, TTC39A, U2AF1L4, UBA52, UBALD1, UBE2B, UBE2I, UBE2W, UCHL3, UHMK1, USP25, USP40, USP9Y, VKORC1L1, VPREB1, VPS13A, VWA5A, VWCE, WASF1, WBP1, WDR20, WDR54, YIF1B, YWHAG, ZAP70, ZBTB33, ZCCHC12, ZCWPW1, ZFP36L2, ZFP42, ZKSCAN4, ZMIZ2, ZNF250, ZNF274, ZNF280B, ZNF34, ZNF429, ZNF446, ZNF524, ZNF566, ZNF569, ZNF655, ZNF697, ZNF7, ZRSR2, ZSCAN21, ZSWIM8

Column: 13619_2022_118_MOESM9_ESM.xlsx-1-many-Macaque
Genes (633): A1BG, AADACL2, AADACL4, ABCC4, ABI3, ABL1, ACAA1, ACAD10, ACADSB, ACBD5, ACTG1, ACTL9, ADAM20, ADAM21, ADAMTS18, ADCK2, ADNP2, AGTR1, AHCY, AHI1, AK2, AK9, AKAP13, AKT1, ALDH1A1, ALDOA, ALK, ALKBH6, ALYREF, AMPH, ANKRD62, ANLN, ANP32E, AOC1, AP4B1, AP5Z1, APOC2, ARFIP1, ARHGEF38, ARID4B, ARMCX1, ASB2, ASNSD1, ASPN, ATF7, ATG4A, ATN1, ATP10A, ATP13A3, ATP1B3, ATP6V0E1, ATP8A1, ATXN1L, AURKA, AVPR1B, B4GAT1, BACE2, BAG5, BCL2A1, BCL2L2-PABPN1, BCOR, BHMT2, BIRC7, BOLL, BPIFA1, BRCC3, BTF3L4, C1GALT1, C1GALT1C1, CACNA1A, CACNA1C, CALCB, CALCOCO1, CALML5, CAPZA1, CASP6, CCL19, CCL21, CCL27, CCL8, CCNT1, CCR1, CD151, CD177, CD226, CD248, CD300C, CD300LF, CD36, CD46, CD55, CD59, CD6, CD99L2, CDC34, CDC5L, CDK20, CDK2AP1, CELF2, CEP57, CEP85, CES1, CETN3, CFAP58, CHCHD10, CHIA, CHID1, CHMP4B, CHTOP, CKS1B, CKS2, CLCA4, CLCN2, CLCNKB, CLEC4D, CLEC4E, CLIC1, CLIP2, CLIP3, CMA1, CMTM2, CNGA2, COL23A1, COX6B1, COX7A1, CRACR2B, CRIP2, CRISP3, CSF2RB, CSGALNACT1, CST3, CST9L, CSTA, CTAG1B, CTNND1, CTSG, CWC22, CXXC5, CYP27B1, CYP2J2, CYP4X1, DBF4, DCAF12L2, DCSTAMP, DDX3X, DEFB116, DEGS1, DERL3, DGAT2, DHDH, DHRS7, DIXDC1, DMRTC2, DMTF1, DNAH2, DNAH3, DNAH7, DNAH8, DNAJA1, DNHD1, DNMT3B, DPM1, DPPA5, DPYSL5, DQX1, DSG1, DSTN, DUSP11, DUSP14, DYNLL1, DYNLT1, DYNLT2, DZIP1, ECHS1, EGF, EGLN1, EIF1AY, EIF4G1, EIF5B, ELMOD2, ELOVL6, ENO2, ENTPD1, ENTPD4, ERBB2, EWSR1, FABP3, FABP5, FABP9, FAM114A1, FAM131A, FAM162A, FAM181A, FARSB, FIBCD1, FKBP14, FOXN4, FUNDC2, FZD8, G6PD, GABPB1, GAPDH, GAS2L2, GATA1, GBP6, GDPD1, GGA2, GK, GLIPR1L1, GLO1, GOLGA3, GORASP2, GPC2, GPD1L, GPR39, GPR6, GPR68, GRIN3A, GRTP1, GSDMC, GSTM3, GSTO2, GTF2IRD1, HACL1, HDAC6, HELLS, HIC1, HIGD2A, HINT1, HMGB2, HMGB4, HNRNPA2B1, HNRNPAB, HNRNPL, HNRNPM, HOXA10, HOXA3, HOXA7, HOXA9, HOXD4, HPRT1, HSD17B6, HSPA14, HSPA1B, HSPA8, HTR7, IFIT3, IKZF5, IL13RA1, IL1B, IL2RG, INPP5B, INS, INSIG1, ISCA1, ISOC2, ITGAM, ITPKB, ITPR2, JPH2, JTB, KALRN, KATNAL1, KBTBD7, KCNIP2, KCNK6, KCTD14, KCTD18, KDM4D, KHDC3L, KIFBP, KIFC1, KLF17, KLRB1, KLRG1, KNG1, KRT16, KRT33A, KRTAP16-1, LAGE3, LARP4, LATS2, LCMT1, LCT, LGALSL, LIG1, LMO4, LMOD2, LNPEP, LPGAT1, LRCH4, LRRC23, LRRC40, LRRC8A, LYPD4, MAGEA10, MAGEB5, MAGEE1, MAL2, MAN1B1, MAN2B2, MAP2K3, MAP3K1, MAP3K15, MAP3K7, MAPK7, MAPRE2, MARCKSL1, MARS2, MBOAT7, MEPCE, MFAP4, MFN2, MICB, MIEF1, MMP11, MMP28, MMP3, MORC2, MOV10L1, MPDU1, MRPS11, MRPS17, MTCH2, MTERF1, MTF1, MX1, MYADM, MYEF2, MYH9, NAA50, NCOR1, NFE2L3, NGDN, NHP2, NIN, NLRP4, NPY, NR1D2, NRIP2, NUCB2, NUDC, NUDT11, NUDT16, NXF3, OAS1, OAT, OMD, OOEP, OR10A6, OR10G2, OR13C3, OR13F1, OR13J1, OR14I1, OR14J1, OR1A1, OR1F1, OR1J1, OR1J4, OR2A2, OR2AG1, OR2D2, OR2H2, OR2T1, OR2W1, OR2W3, OR2Y1, OR3A1, OR4A47, OR4D10, OR4D11, OR4D2, OR4D6, OR4F15, OR4F6, OR4K15, OR4K5, OR4S2, OR4X2, OR51F1, OR51V1, OR52A5, OR52M1, OR52N2, OR5AN1, OR5AP2, OR5B12, OR5B2, OR5D14, OR5V1, OR6C1, OR6C74, OR6Y1, OR7A10, OR7C2, OR7D4, OR7E24, OR8A1, OR8D1, OR8G5, OR8I2, OR9A4, OR9G1, OR9G4, OR9I1, ORM1, OTOR, OTX2, PABIR2, PABPC4, PAIP2, PAK2, PCDHB4, PCGF1, PCGF6, PCSK1, PCTP, PDHA1, PDXDC1, PDZD2, PER3, PEX5, PFKFB2, PGLYRP3, PHF6, PHLDA2, PHOSPHO1, PHYHIP, PHYKPL, PIDD1, PIK3CA, PIK3CB, PIN1, PITX3, PLAC1, PLAT, PLP2, PM20D1, PNPLA2, POLE4, POLR2I, PPDPF, PPIE, PRDX1, PRDX6, PRELID3B, PRG3, PRKCE, PRLR, PRMT1, PRMT6, PRRG3, PRSS2, PRUNE2, PSMB3, PSMB5, PSMB6, PSME1, PSME2, PTGIS, PTP4A1, QRFPR, RAB12, RAB7A, RASL10B, RBM12B, RBM39, RBPJ, RBX1, REG1B, RETNLB, RHBG, RHEB, RHOG, RMDN3, RMND5B, RNASE1, RNASE6, RNASET2, RNF138, RNF167, RNF168, RNF7, ROBO4, RPL26, RPL8, RPLP2, RPS27A, RPS3, RRAGB, RRAS2, RRM2, RSL1D1, RSPH4A, RTKN, RUFY2, RUVBL1, S100A3, SBK1, SCD, SCGB2A1, SDF2, SEC13, SEC61A2, SELE, SENP5, SERPINA3, SERPINB1, SERPINB12, SERPINB6, SERPINB9, SETD3, SFT2D1, SH2D4A, SHANK2, SHROOM2, SIAH1, SIRPG, SKP1, SLC12A6, SLC22A13, SLC25A19, SLC25A22, SLC29A2, SLC5A4, SLC6A20, SLCO1A2, SLCO6A1, SLFN13, SLPI, SMARCA5, SMARCE1, SNRPB2, SNRPG, SNX1, SNX5, SP100, SP110, SPAG4, SPAM1, SPATC1L, SPINK14, SPINK5, SPINK6, SPINK9, SPOP, SPSB2, SRP54, SRY, STAB2, STX7, STYX, SULT1C2, SULT1C3, SYCP3, TACC1, TAF15, TAGAP, TAGLN2, TAGLN3, TAS2R10, TBC1D12, TBC1D14, TCAF2, TCF20, TCTN3, TEDDM1, TES, TEX264, TGFBR1, TGIF2, TIMM17B, TIMM8A, TLK1, TMED2, TMEM184A, TMEM45A, TMPO, TMT1A, TNF, TNFSF11, TOX4, TPD52L3, TSC22D4, TSPAN4, TSPAN7, TTC39A, U2AF1L4, UBA52, UBALD1, UBE2B, UBE2I, UBE2W, UCHL3, UHMK1, USP25, USP40, USP9Y, VKORC1L1, VPREB1, VPS13A, VWA5A, VWCE, WASF1, WBP1, WDR20, WDR54, YIF1B, YWHAG, ZAP70, ZBTB33, ZCCHC12, ZCWPW1, ZFP36L2, ZFP42, ZKSCAN4, ZMIZ2, ZNF250, ZNF274, ZNF280B, ZNF34, ZNF429, ZNF446, ZNF524, ZNF566, ZNF569, ZNF655, ZNF697, ZNF7, ZRSR2, ZSCAN21, ZSWIM8
